Source: Rummagene, which extracts columns of genes from supplementary tables. Genes are given as human symbols even where the study used another organism, and not in the table's order.

Genes (25): ALCAM, BCL2A1, CAST, CCL2, CD163, CFP, CP, FABP4, FASLG, HAVCR1, HPGDS, ICAM1, ICAM2, IL1R2, LCN2, PF4, RBP4, SELE, SELL, TF, TFPI, TIMP1, TNFRSF11B, TNFSF12, TNFSF13B
Column: v1.xml-Table_1-Protein

Genes (14): ALCAM, CCL2, CXCL10, FASLG, HAVCR1, ICAM1, ICAM2, IL1R2, LCN2, NCAM1, TNFRSF11B, TNFSF12, TNFSF13B, VCAM1
Column: v1.xml-Table_1-Alias

Paper: PMC13524136
